Paper: PMC7362484 (part 2 of 2)
Gene lists read by software from the paper's tables and supplementary files (Rummagene). Names were converted to human gene symbols, whatever the organism studied; row order is not kept.

Column: 13073_2020_760_MOESM7_ESM.xlsx-Genes_regulated_by_BAP1-DNAJA1
Caption: found a striking overlap between BAP1 and ASXL3 target genes (Fig. 6b, Additional file **7**)  Additional file 7: Table S6. Genes that are co-regulated by BAP1 and ASXL3
Genes (987): SMAD6 ZC3H4 DPP7 NOTUM ACAP3 FGFR3 PRMT2 TYSND1 PIGW DYNC1LI2 FBXO42 CLDN9 ICOSLG DNASE1L1 CDH24 CCNT2 ZNF428 ZNF423 PYGM BSN SRCAP NSMF KIAA1549 SPIRE2 CELSR2 PLEKHG2 NFIC RAI1 L1CAM H2BC5 ZCCHC14 DYRK1A BEST1 MRPS7 ANK1 POLR2J3 DIP2B CHAMP1 TBKBP1 SLC2A11 SETD6 SH3BP2 SIGIRR TNFRSF25 JSRP1 ZMIZ1 PACS2 AP1G2 PLD6 ID1 TULP4 DLG4 PIGG RABL2B SPDYE2 RERE KCNH4 RBFOX3 SIPA1 USP19 AARSD1 CFB SPTBN5 ZNF576 SLF2 ASIP BCL11B PQBP1 BLCAP DIP2C DCTN4 PPWD1 NABP2 SH2D5 DPY19L2 GAS2L1 SKI ZNF467 SLC9A3 DIDO1 ZNF7 LY6G5B ZFX PNN NTN3 ZBTB25 KLHDC4 NPEPL1 MYL6 RSRP1 B3GAT1 SUGP2 PRKX UVSSA AGPAT2 CSMD2 RAPGEFL1 ENOSF1 DLL4 CAD CELF3 ZNF772 SLC25A29 RBM5 UBR1 MARF1 SLC26A6 SCAI SFPQ COLQ BRD9 RAB11FIP4 ENTPD2 RBM15 BRD8 CASKIN1 CPEB2 MSH5 RGS11 SLC39A5 MAP1B CDKN2C PSMC3IP RAB11FIP3 SDR39U1 DMTF1 TAF13 MRPS25 AKAP8 PIK3R3 KCNQ2 LAMA5 RIT1 CELSR1 ZNF10 CBX5 CLASRP RCOR2 GNB3 PUS1 MSI2 NPPC H2BC21 FOXRED2 FAM20A DNAJC30 SANBR NPIPB3 TNRC6A PRDM15 LHX4 HAUS5 AMDHD2 METRN MYSM1 TPCN2 INHBE NAPRT UBR4 NDUFS3 DCUN1D2 KIF18B TBC1D24 RCOR3 STK17A TXNDC17 PAXBP1 CENATAC CSAD ARID1A FHOD3 NQO1 CIRBP ZNF26 CELF5 EIF4A3 PCSK7 CCNL1 MRPL53 NACAD RIMS2 ZNF107 SSH2 ZNF431 DGKH CCDC57 HCFC1 BRPF3 CBFA2T3 PCDH19 MIDN SH3BGRL3 NRXN2 GPI KLC1 EPM2AIP1 MARVELD2 BTBD6 NWD1 NXF1 SHD PBRM1 LIMD2 B4GALNT3 FAM216A SPG7 COL7A1 ZNF84 IDS CAMK2B RBBP6 MTHFSD STON2 SLC2A4RG WDR83 LINGO1 TICRR CFAP44 SFXN2 NFATC2IP CCDC138 CCDC144A OGT MAPK12 TIMM44 AJM1 TONSL GPR153 E4F1 NBEAL2 CUX2 ZFHX2 DENR CHD9 PGAP1 PLEKHO1 LRCH3 HAGHL PIP5K1C SHISA7 ADPRHL1 MDM4 PLP1 CRACD CEP72 DOCK4 GET4 RANBP10 ZNF785 HR MAP4K4 CCDC154 MBD6 CAMTA1 PDE4A P2RX2 KMT2D TBX1 KIAA0753 EMILIN3 NOVA2 ZBTB1 TOB2 ZNF750 SYNE2 UNC119 MTCL2 COQ4 CAMK4 ARFRP1 TMTC3 PODNL1 SGSM2 ITPKA NOVA1 DGCR8 GGA2 BEGAIN SUGP1 SYT5 HDAC10 ZNF780B SRSF5 VGF PLEKHG5 SLC35E2B HMOX1 KCND1 SLC49A3 RSKR SCN1B COX11 CDK2AP1 TP73 USP49 ABCB6 GREB1L CASK NOP2 IGF2 KLF4 H4C8 LDB3 WDR73 FOXRED1 EP300 PRKAR1B HOOK3 UBN2 CARD9 HERC1 UBAP1L PLXNA1 CCDC3 NAV1 ZGRF1 STAG1 PIEZO1 CALML4 ECEL1 TMEM175 MAP1A PPP1R13B KMT2A THBS3 DPYSL5 WSB1 SFI1 H2BC11 PLXNB1 HEYL PLEKHG4B ZNF292 OSBPL5 DZANK1 GATA2 ZNF544 HUNK AGRN ASB16 STXBP5 TAOK2 SRRM3 BMPR1A MPRIP PLXNA3 MAPK8IP3 ZNF142 DDX17 ZBTB9 NAA16 PCBP4 MDGA1 MMP17 SACS MFAP4 HCN4 CAPN15 KHDC4 CEP170B HARS1 TIA1 ELFN1 TCF3 RBM25 CACNA1D CHRNA7 PLEC ANKLE1 OSBPL7 ZNF793 HNRNPH1 GRIPAP1 NUMBL SNX5 GOLGB1 COX20 ANKRD13D NAALADL1 UBTF FKBP11 NCOA5 SBNO1 BCL2L2-PABPN1 GALNT9 SRSF10 IZUMO4 TMEM201 TTLL10 SHANK3 SF1 RFLNA RBM14 LRRC4 AP3B2 ADAP1 NSG1 CACNA1A NPIPA1 ZNF548 DBN1 CYTH2 ILKAP SAMD11 ARID4A ZNF33A PLXNB2 ATP6V0A2 HEY1 RGS3 CDK11A KCNN1 TNRC18 KCTD15 PCNT XRCC1 MMP23B DDX42 SLC30A1 DLG5 ANKRD24 ULK1 IMPDH2 H2AC6 SARM1 DPYSL4 PABPN1 SSBP2 TUBA3D TENT4A CNPY2 ANKRD11 COL6A1 EBF3 GLMN CHD3 EPPK1 KLHL11 ZNF713 GOLGA1 TXLNA TASOR2 CTSA NFAT5 INTS6 WDR6 ZNF445 NPTX1 KRI1 CD5 WNT9A MAN1B1 KCNG2 USP34 INO80D FAM193A AGO3 PTCH2 TRA2A CELSR3 PLIN5 PHKG2 TMEM184A CLCN7 PROX2 FLAD1 MZF1 MYO15A POLR3H STK36 SEMA6B GNG13 KSR2 CBX8 SRSF6 PSPH IL18BP AIF1L EFHC1 ZNRF1 BLTP2 SLC27A3 DCX FGF17 ATAT1 TTLL3 DRD4 CACNA1B ANKRD52 VWCE ZBED11 DIP2A REEP2 DPF1 TMEM91 TCF4 SULT1E1 ATG16L2 SETD1B ZNF263 GPR137C TSTD2 CIMAP1B CNGB1 RPGRIP1L SPAG5 ATAD3B CUL7 GEN1 ZNF140 IBA57 SKP1 CBLN2 SLC38A7 TEDC2 HEXIM1 C21orf58 HIPK2 CEP192 SIN3B IDNK SMPD3 SRA1 SNORC TNRC6B ELAVL3 HSD3B7 EP400 DRC2 POGZ RPAP2 BCO2 ZNF814 RBM26 SLC7A11 GOLGA3 FAM13B PILRB CNOT3 DNMT3A TAF7L NLGN2 FAM219B C1QTNF6 HPX ISYNA1 ASPSCR1 RPAIN GNPTG EXOSC2 HMGB3 PCNX3 CABP7 BRD4 RHBDL1 NUTM2G ADGRB1 CABLES2 ASH1L AGAP6 PODXL RAB36 FBXL5 ORC6 HERC2 TTPAL CCNL2 CHD5 AKAP8L ZNF318 MDM2 CDH23 EPC1 FARP1 NOTCH1 MUC6 KCNC3 CEP152 PHC3 PRRT2 ZNF326 ANKRD36C NPIPB4 KIF5C DRC4 TSPYL2 E2F4 ENTR1 ZDHHC11 LANCL2 SYTL1 MPDU1 TROAP LUC7L ZZEF1 ZBTB2 CC2D1B LOXL1 GAA TRIM46 COL2A1 SNRNP25 BRF1 TENM4 CPNE7 CRTC1 LIG1 H2AC18 MNT FANCA NNAT GABPB2 TFAP2E IGSF9 CDKN2B HES5 SYT6 CITED1 WDR90 IFT122 PGP GPR62 NAA40 RNF123 ADGRL3 INTS3 MPP2 CPSF7 ARRDC1 MAU2 KLHL22 CRK ATF5 DERL2 DST LRRC7 SCARF2 RASGRP2 DDX39B NINL NDOR1 UBXN11 MICAL3 BCAS2 EIF4A1 COL18A1 ZNF460 SSBP3 DPH7 TMSB15B CCAR1 VPS53 GRM2 KDM6B MAK DSN1 LCOR MAPKBP1 RTL10 MST1 NRCAM CHTF18 MAPK11 TBC1D9B LRPAP1 SOCS2 SRRM2 MNMIP1 POLE TMEM151B EHMT1 SPATA33 MFAP2 ADAM11 IRAK1 CLSPN MYOM2 FNBP4 AKR7A2 NSD1 CACNA1H PTPRS TMEM80 NCS1 MEGF6 ZNF875 SIRT7 SMYD4 PRDM10 DBNL TUBB3 AP5Z1 CHD2 ATP5IF1 STOX1 GABBR2 WNK2 PDPK1 VWA5B2 CYB5D1 D2HGDH MRNIP SMAD7 H2BC12 SOX6 XRCC3 FUT3 PNPLA7 GPER1 ZC3H7A MTERF4 WDR4 LENG8 CCHCR1 ERVW-1 ZNF714 LRP1 REV1 PIDD1 SACK1E TSSK4 ARHGAP35 DOT1L KIF5A PER2 GRAMD4 USP9X ZNF512B TET3 PAQR6 UNC5B TJAP1 EFCAB13 ING5 REV3L AGO1 SKIC8 TP53 RAF1 METTL17 PKD1 GP1BA TRIM33 ZNF789 FLRT1 GRK1 TNRC6C HECTD2 MIB2 BICRA CDH4 STRADA MUC1 THOC5 GJC1 COMMD4 HES1 BOD1L1 BAIAP2 CD151 EZH2 SNAPC4 TMPRSS6 TNFRSF13C KIF1B ZNF124 GNG3 ATP1A3 ANKRD36 PABPC1L MROH6 FRAS1 TAF1 ATRX GALNS SEC31B MAP3K2 CUX1 ATN1 CHST3 CYP26B1 DLK2 ATP6V0A1 RAP1GAP2 HTR1D MPHOSPH9 PRR12 SLC6A9 ANKRD10 TRIM66 PNISR COQ8B ARHGDIG MLANA FLCN STAG3 DTYMK FSCN1 ZNF276 PACS1 CEP43 MDK ADAMTSL2 BIRC6 SSC5D CUL9 SMG1 ZNF594 ZNF385A NEIL1 TP53BP1 NUP42 SYNGAP1 UNKL DECR2 CDAN1 APC2 ATF7IP ESPNL SPTAN1 SRRT HOOK2 BAIAP3 DPEP1 DISP3 SLC6A8 ITGA5 SREK1 VAV2 CHMP4A LTK CFAP298 IRF9 HELZ JAG2 ADM2 NOL9 TRIO AHDC1 ESPN CRIP1 EFNA2 ORAI2 RBM4B RUFY1 TTN FNDC5 PLPPR3 NPR2 FAM117B CLK1 NKTR AKIRIN1 MTSS2 SLC75A1 CEL UCK1 EPHB2 LMNA DDX56 ALDH16A1 DPY19L3 MXRA8 TYK2 HOMER3 SAFB2 FTH1 RALYL LRRC45 CRABP2 CHADL VEGFA GPC1 BPTF RO60 NOSTRIN MYO19 CYP4F3 PPP6R2 ADAMTSL4 PLPP5 RNF115 UBASH3B EME2 PDE11A THBS1 MYO15B NEXMIF RC3H1 PDE3B CHD8 FAN1 H1-2 SZT2 EEF1D FAM168A NSRP1 ANKFY1 TEDC1 C17orf107 FMNL3 TAF4 GPRASP1 ACIN1 PROSER3 XRCC2 ZFY DSE TNXB CLCN6 IGDCC3 CCDC78 CEP135 FNIP1 AHNAK NPTXR FNBP1 STX16 TBC1D3G ENAH ULK3 PCGF3 OSGEP PCSK9 PLIN4 NPIPB5 UPF3A ATM AGO2 ELP6 KMT2C AMN SHISA9 NFYA CIC SPRN TCF25 HECTD4 ZBTB37 LRRC46 APLP1 NHERF1 HP1BP3 CHRNA4 SLC16A4 CD160 LMTK1 LTB4R GSK3B SPAG9 SIK3 PHIP ZNF417 DMXL2 NAGK RENBP SUPT6H NOP16 RBM3 ZNF462 SLC34A3 FBXL6 ZNF688 WDR62 HELLS ADAMTS2 SRGAP3 ARHGEF39 PDIA2 SLC43A2 KREMEN2 WNK1 RAB26 MITD1 PPAN WDFY3 RUFY3 CRAMP1 ADAT1 ETV5 FAM227A IP6K2 GPR173 CBX4 RFX1 RHBDD3 FKRP

Column: 13073_2020_760_MOESM7_ESM.xlsx-Co-regulated_genes-STMN2
Caption: found a striking overlap between BAP1 and ASXL3 target genes (Fig. 6b, Additional file **7**)  Additional file 7: Table S6. Genes that are co-regulated by BAP1 and ASXL3
Genes (315): RNF182 RNF128 CEP126 TPM2 FILIP1 MYO1E ESRRG UNC5A MAML3 SAMD13 KCNK1 ZNF536 IMPACT SPOCK3 EIF4E3 ROBO3 STUM GABRB2 PAX9 SH2D2A TBC1D1 YPEL3 BMP8B TNNT1 C17orf58 BKGD ZDHHC22 ARHGAP31 ZDHHC15 BMP7 GAB1 B3GNT5 GSN TOX2 GRB7 CFAP97 NMU CDC50B SHANK2 SHISAL1 BSPRY HTR3A TRIB2 TLE2 MBNL2 FAM107B DIAPH2 FGF19 FLNC TJP3 TCF7L2 MCM6 BAALC GPR37 TSKU JPH1 FAM110C CAPN2 HSPB1 POU3F3 TMEM123 POC1B PTPN14 CDCA7L PM20D2 PKIB TMEM200A SORBS3 WWC2 PROS1 GRP SLC1A5 STXBP6 SGPP2 GAB2 ZDHHC2 PDE8B JAM2 TRIQK IGSF1 SLC6A15 ABCG1 ARL4C GCLC SLC45A3 KLHL13 SALL3 CRABP1 CLYBL PPARGC1A FHL1 SYT13 ELOVL6 PAQR8 CD55 PTPRZ1 ZNF217 UBE2QL1 MGST1 KCNF1 SGMS2 CTSF AMOTL1 C1QTNF1 PREX1 CA8 ALDH2 HECA KIT CLVS2 PPEF1 BMF NOD1 PRPS2 TBX6 SOCS5 BCL6 LCK SLC25A27 SUSD4 TXNIP NREP GRAMD1C ARAP3 DEPTOR MXI1 KCNG1 PENK KLHL24 GNB4 NRSN1 SSTR1 FN1 NRP2 MPP1 CDK18 ANKRD29 IRF2BP2 RERG FAM114A1 KIAA1210 ALDH5A1 CLVS1 HSPA2 NUP62CL PALLD CLDN11 ARHGEF6 CHRNA3 COL22A1 DNAJC5B NHS RHOBTB3 RIMS3 STON1 CITED2 HIBADH PCGF5 TMTC4 LAMB2 SHOX2 AQP4 RALGPS2 ACBD7 HMG20B SH3BP4 EXPH5 ACVRL1 PTER PLIN3 PDLIM3 PRKD1 IFITM3 ATF3 FUCA2 PLAG1 PDCD4 NT5DC1 CDH7 HDAC9 ADORA1 DACT1 RREB1 WDR72 N4BP2L1 CHRDL1 ERMP1 YPEL2 NEK6 GPD2 PTN BCL2 CLU SLC8A1 TPCN1 SYDE2 CHST9 SLC39A8 WIPF3 SEMA3C STK3 LAMB3 SYTL4 CHRNB1 RARG TCF7L1 SACK1G PHYHIP PTPRU GADD45A TDRD6 PLPP2 DACT2 NT5M FBXL4 ZNF395 VCAN BOC SLC2A12 HOXD10 NFIX CNKSR3 PHACTR2 NR2F2 FEZ1 PCDH8 ROR1 IFIH1 SATB1 XKRX SOX2 TPBG FCGRT PRKAR2B PELI1 LAYN FAM174B MCOLN2 VSTM2A SLC44A1 KCNIP1 GCNT1 ENTREP1 HPSE NECAB1 FSTL5 MCAM WSCD1 PLPPR4 ANO6 GRM5 ABCA5 BBC3 PPM1N OGFRL1 ITGAV DYNC1I1 DMRTA1 CPE FGF14 AMOT RBM20 UCN3 CHODL GPRIN3 CRTAP TMEM47 HPCAL4 TGIF2 SLC25A23 CXXC4 RBMS1 GLDC DSG2 LMAN1 SMARCA2 NDNF PVALB UACA RCN1 SYT4 RIPPLY3 POU2AF3 TESC SMIM20 SLC36A4 FRMD3 KCTD19 WHRN CPS1 FOXN3 ZBTB10 FZD2 TWIST1 HTATIP2 LRP10 FOXA2 HIF3A CRB1 SLIT3 MPST TMT1A ARB2A LAMP3 OAS3 OSBPL10 POU3F2 C1orf115 HEBP1 OPN3 OTOG PTPRN ME3 DDC IRF6

Column: 13073_2020_760_MOESM7_ESM.xlsx-Co-regulated_genes-KMT2D
Caption: found a striking overlap between BAP1 and ASXL3 target genes (Fig. 6b, Additional file **7**)  Additional file 7: Table S6. Genes that are co-regulated by BAP1 and ASXL3
Genes (89): SPTAN1 SIRT7 PLXNA1 TTPAL PDPK1 AGO1 CD160 AJM1 TENM4 SF1 ETV5 PCNX3 TNRC6C PGP KIF5C AKIRIN1 ANKRD36 SFPQ SSC5D TAOK2 UBXN11 VPS53 H2AC18 CRK GNG13 FKRP KMT2C H2AC6 NXF1 FAM168A APLP1 PCSK7 CC2D1B DPYSL5 TMEM175 DBNL SLC38A7 DDX56 UBR1 PIK3R3 ADAT1 GNG3 LCOR NOP2 MRPL53 FAM13B ZNF512B AP5Z1 CNGB1 THBS3 CARD9 GALNS MAP1A MYL6 GEN1 SLC43A2 RPAP2 ZNF594 LANCL2 DGCR8 ANKRD11 MAPK8IP3 FLAD1 ANKFY1 H2BC5 NDOR1 DYNC1LI2 CHD8 PROX2 DNAJC30 POLR3H PLEKHG2 H4C8 SLC2A11 ZNF107 STXBP5 WDR4 FKBP11 ADPRHL1 PUS1 HARS1 PTCH2 NCOA5 SFXN2 ZFHX2 TAF13 NACAD H1-2 HERC2

Column: 13073_2020_760_MOESM5_ESM.xlsx-TSS-PDGFRA
Caption: shRNAs to minimize off-target effects. A total of 978 genes were consistently downregulated, and **5**  Additional file 5: Table S4. ASXL3 target genes that are occupied by ASXL3 at TSS or NonTSS regions
Genes (115): PCBP3 AARS1 RABGAP1L GAB1 SLC3A2 RNF144A HIBADH NCAM2 ANKRD18A TXNIP BARD1 PROCA1 DDAH2 GRTP1 TRIQK DDIT3 RHOBTB3 BMF PSD3 BMPR1B ASNS LTBP1 HMGB2 ROR2 VCPIP1 ZDHHC2 TBX6 HDAC9 YPEL3 WWC2 AJUBA CLYBL MXI1 DDR1 PTBP3 NFIB LPAR2 ATF7IP ALDH2 MGST1 SP1 SIX5 RDM1 GPSM3 TSC22D2 EIF2D SOX2 ESRRG GPD2 ZBTB8B BMP3 GPR161 NR2F2 PPARGC1A PLLP SERPINE2 FOSL2 PPP1R15B SOCS5 DUT HECA ASXL3 HPSE KIT BCL2 AMOT RNF152 SIPA1L3 PAX6 ABTB1 TSC22D3 PPFIA4 NT5M NBR1 ATF4 FADS3 RAB28 SLC25A23 FOXA2 TXNRD3 SORBS1 NETO1 TSKU TLE6 RNF182 TCF4 TLR5 OGT JADE1 ACVR1C ELOVL2 RAB33A GSN HMG20B FZD4 PPM1J EXPH5 SMIM20 FOXO3 MAML3 TAGLN2 CITED2 KANK2 STXBP6 FAM167A MANEA GPT2 UBAC2 PTAR1 ZFAND1 RPA1 SEMA5B CEP44 GRB7 POU3F2

Column: 13073_2020_760_MOESM5_ESM.xlsx-Non_TSS-RBM12B
Genes (326): ITGB5 IGSF21 SULF1 CORO6 RBMS1 IRF2BP2 CLVS2 ST6GAL2 LOXL4 ZFP36L2 BCL6 SHOX2 GAB2 SYT4 SLC2A12 LMO7 TCF7L2 ATF5 CLVS1 ITPR2 NPTX1 VCAN PTP4A3 PHYHIP CRYBA2 MS4A15 NAAA UNC5D DACT1 XBP1 TMEM229A MYO1E NIPSNAP3B PAQR8 EGFR EML6 IKZF3 SCGN SORCS2 CYBRD1 NINL CHST9 PSAT1 NHSL3 GPR37 ATF3 SLC36A4 KCTD12 B3GNT5 BOC NEK6 TJP3 CA14 CHMP3 CRTAP FST TUBE1 FUNDC2 PRKCH VEGFA LAMB3 SLC7A14 KIF19 SGPP2 KCTD19 MN1 PLP1 GPR63 WNT11 FAM131C HYKK TMEM31 ENTREP2 NTN4 ANO6 FBLN7 TARS1 RASAL1 GAD1 IDH2 TRABD2B PRKG2 NRSN1 WNT4 PRKD1 KLHL14 C17orf58 DLGAP3 LGR6 ARB2A TMEM163 ATXN3 SUSD4 MTHFD2 ELOVL6 TRH GPRIN3 PGR JDP2 EPHA2 ARHGAP36 KCNF1 SPOCK3 HES7 NR5A2 IGSF1 PTHLH CHST6 SLC47A1 SLC39A8 EIF1 ABCA5 EIF4B FSCN1 ZNF536 DEPTOR CHRNB1 CRB1 LRATD2 SH3BP4 TMCC3 TMEM44 PALLD DDIT4 LAMB1 AMOTL1 TPCN1 ZNF423 SLC8A1 ARL4C ALDH5A1 CHRNA3 SLC6A15 CA12 FEZ1 TRIM29 SAXO4 HTR3A GSX2 NTNG1 PRODH RNF150 CEBPB BDNF CLMN OPN3 ARHGEF19 DMRTA1 CDH13 LTBP4 FOXC1 STOM CNKSR3 TOX PIK3R5 PARVB CNTLN GLDC ID4 GPA33 TMEM229B R3HDM2 GADD45A TMTC4 NFATC1 PHACTR2 ARHGAP31 ABCG1 CXXC4 RREB1 ELK4 RPH3A SLC4A4 CDC50B MB KCNK9 SEMA3C ANKRD29 BNC2 KCNJ4 PDE8B TESC SLC15A1 WIPF3 RCN1 TPBG CPNE5 CD34 ZNF217 ROR1 C22orf42 GRIN2B BMP7 PDE1C IMPACT GRM5 FAM174B EMP3 TLE2 ANKRD33B NRP2 CA8 IRX3 DAPL1 PAX9 NT5DC1 LMAN1 COL25A1 KLF9 PKIB PTPRZ1 MEGF11 OGFRL1 KDELR3 PROS1 MET SLITRK4 DDR2 FRMD3 SYT12 FGF14 DPY19L1 VEPH1 KLRG2 TNNT2 FOXN3 CAPG ZC3H6 CDH7 ABCC3 PCGF5 ERMP1 ST14 ZNF548 ITPR3 DNAJC5B RCN3 UACA CDK18 WSCD1 KIAA1210 MPPED1 MPP1 TNNT1 HSPB1 EPS8L2 SLC30A3 RARB ISM2 TWIST1 NIBAN1 NFIX PM20D2 PREX1 MRAP2 ARGLU1 RSAD1 SMARCA2 SACK1G KCNMB4 MAN2A1 PTPN14 SULF2 CDKN1C WSCD2 ENTREP1 GCNT1 TRMT11 MBNL2 GRP PELI1 CD83 FSTL5 ARHGEF6 PAX5 CDCA7L FABP7 PCDH17 GRM8 TTC39B CBLN2 TMEM132E CDH3 ADA KIF2C ADORA1 ZNF704 SALL3 SOX9 CPA5 NKAIN1 STAT5A RASA3 LAMA3 SLC26A9 SPRY2 PLAUR DAB1 DYNC1I1 ISYNA1 ZNF395 ST8SIA4 BBC3 FBLN1 QRFPR ITGBL1 NECAB1 C1QTNF1 ROBO3 SLC7A5 ST8SIA2 SLC17A7 CRABP1 BAALC PVALB RIPPLY3 XPOT NHSL1 SIM1 AMPH FRMPD3 CLIP2 KCNQ5 CD8A BEGAIN WDR72

Column: 13073_2020_760_MOESM5_ESM.xlsx-No_binding-PDZRN3
Genes (523): HTATIP2 PDLIM3 PITPNM3 FHL1 PRRG1 WFDC2 SHISAL1 FBXO27 AMER2 LCK LGI2 RIMS3 PTN INHBE PRSS8 PDE3B ARHGAP9 NID1 ZFP36L1 CPS1 TMEM123 MYO1D COL4A3 KCNK3 MRAS SPRY3 PYROXD2 ACSS3 TBC1D1 HEATR4 TMCO4 PLEKHG6 MAP3K15 COL9A3 ELK3 SELENON SYDE2 AGPAT2 MAN1A1 RAB25 SQOR HLA-A IGF2BP2 DNPH1 PCK1 JPH3 SMIM24 MVP GRIN3A CD8B TRIM47 CYP27C1 ZDHHC15 DIAPH2 MAT2B SYNPR HHEX LBX2 GALNT17 COL18A1 FOXM1 CSMD2 SYNGR1 PENK ITGAV PAQR5 NOD1 SSTR1 SAMD13 GATM C1orf115 PLIN3 FCGRT CCNA2 GALNT12 BMP8B CHRNA4 MTMR11 CHAC1 MGAT5B MCAM ZBTB10 UCN3 RAB31 N4BP2L1 HOXD10 GRAMD1C COL22A1 KLHL13 PLAG1 STMN2 IRF6 SLC45A3 IL4R SAMD4A YPEL4 RNF157 TRIB3 CEBPG CRIM1 STON1 CNTN3 CSPG5 GUCY1B1 TDRD6 JMY SWAP70 KCNG1 CLPSL2 KCNK1 LRRC3 YPEL5 KCND3 OSBPL10 MAP3K20 SLCO2A1 RGMA PRMT8 GAS6 TCF7L1 YPEL2 HSPA2 DERL3 RASD2 GJB2 EPHB2 GIPC3 PRSS16 COL16A1 SLC29A4 IGFBP4 GJA3 KCNIP1 TGIF2 TEAD4 PTH2R EDIL3 PHGDH NLGN3 PADI2 SUSD3 IGBP1 SLC2A13 HPCAL4 ECEL1 FAM107B MXD3 EMID1 NDNF GABRA5 NUP62CL MPZ KCNC1 PCDH8 F2R SYT2 LAMA1 HSD11B2 IGSF10 ARMH4 IL17RE CCDC85A WHRN MCM6 FBXL4 RAVER2 THEMIS2 GRM4 STC2 FAM110C S100A1 SYNPO FUT1 TMEM200A ZYX SLIT3 ITGB1 CHST1 GIPR PYGO1 NTNG2 SPOCK2 SMO NIBAN2 ADCYAP1 SLC1A5 NKX6-2 ADM2 CREG2 ATP1A3 CPLX2 MFNG SV2A MPZL2 SLC43A1 PLPPR4 TSHZ3 CACNG5 TNFAIP8 GALNT16 OAS3 ACACB FSTL1 RSPO2 ADGRL3 COL9A2 FAM114A1 SLC7A11 HOXA13 SLC25A27 PLCD1 JPH1 CFAP97 TAC3 TFR2 TRAF1 GXYLT2 RALGPS2 EMX2 FUCA2 SLC9A5 MLXIPL REST C1RL THAP2 HIP1 WDR86 TSPAN11 GDAP1L1 CACNA2D2 RBM15 BGLAP SH2D2A FGF19 ASAP3 P2RY1 NR3C1 SRL FN1 CPLX1 BSPRY SERPINB6 HSF4 STAC2 LRP10 C1QTNF4 PCOLCE MDFIC FAM43A STUM OTUD1 SHANK2 MCOLN2 AKNA STK3 DSEL CLDN11 SGMS2 LONRF3 CLEC2D PDCD4 NREP SATB1 ACBD7 SYTL4 CRIP3 DNAI2 PIK3IP1 AMN HIF3A IFITM3 MPST FAM78A HMCN2 CNN2 OLFML2A DCST2 GDF15 TMPRSS3 NDRG1 KCNB1 SGSM1 TRIM7 SUMF2 DGAT2 CCNB1IP1 CBS ACSS1 DDC TNNI1 DOC2A RERG RBM20 FZD2 MEOX2 C11orf87 AGRN RARG LAMA2 HAUS4 NFIA CYP2J2 IFNGR2 BMP6 EMX1 TTPA FGF21 FLNC KCNJ6 CTSB ST3GAL1 AFF3 FEV DSG2 PTER ARHGEF4 TDRP LAD1 INHBC POU3F3 AQP4 LAMP3 PLEKHH2 CTSH ARAP3 EFHD1 CTSF WDR27 PALD1 SLC30A10 STAC LEPR LANCL3 FGF9 ZDHHC22 RNF217 LTBP2 RNF128 NGEF WNT5A CHRDL1 HR NUPR1 DACT2 SRPX PPP1R9B ASS1 PDE5A POU2AF3 EIF4E3 TMEM47 PHF11 TCEA3 HTRA1 OXCT2 LAYN NMU IL27RA CHODL IL22RA1 RHBDL3 FRMD4B GSTM2 LRRC75B TESMIN TSPO BCORL1 VSTM2B SFRP5 CCDC102A ABLIM1 BKGD MOB3C PLPP3 GSDMB XKRX PRELID3A MKX PPM1N IMPA2 FBN3 UNC5B MEF2B H6PD IFIH1 SMARCD3 JAM2 FAM131B POU2AF1 ARL5B UBE2QL1 NUSAP1 THRB ME3 OTOG SYT13 ADGRD2 TMC5 PRKAR2B LPCAT4 TOX2 ATP1B2 TPM2 SLC16A9 FGF13 KLHL24 RBP7 SMOC1 UNC5A SLC8B1 PTPRU TMEM54 MEGF6 DMBX1 PLA2G7 SYNGR4 ERBB4 NHS PNMT LPAR3 PPP2R2C LRRC20 SH3KBP1 SERPINB9 CDH23 HEBP1 MYLK TEX19 ASIC1 CYP27A1 FAM149A CHPT1 ERFE SORBS3 CCDC3 TAMALIN NOTCH2 HS6ST2 TMIGD2 CPE COL6A2 IRS1 CAPN2 RUNX2 MACROD1 PLPP2 NPTXR PNPLA3 GULP1 APLN GPR26 S1PR1 SULT1E1 NAT16 PTPRN LAMB2 MRC2 NKPD1 TMEM74B NAB1 MDFI MACC1 PDZD4 EPB41L2 YAP1 PGGHG PTGER3 ACVRL1 ICAM1 NATD1 ATXN7L2 ABCG4 C3orf80 TIPE3 VSTM2A PRPS2 C1QL4 FILIP1 GCLC PTPRK COL1A2 PSTPIP2 CEP126 AMBN GABRB2 POC1B GNB4 KLK11 EBF4 LIN7A SAMD5 FCHSD1 PCDH7 RNF169 TRPC6 PPEF1 ADAMTS7 C6orf141 TMEM106B DLGAP1 PCSK9 STEAP3 CLU STOX2 GPR12 NXPH4 FOXD2 CD55 SLC44A1 TAL1 RLIM ANKRD34B SYT7 TMT1A FHAD1 PCK2 TRIB2 DOCK6 ACSF2 PTCHD1 FGFR2 NMUR2 AK5

Column: 13073_2020_760_MOESM6_ESM.xlsx-Sheet1-CAP1
Caption: shRNAs to minimize off-target effects. A total of 978 genes were consistently downregulated, and 50**6**  Additional file 6: Table S5. Super enhancers that are co-occupied by both ASXL3 and BRD4
Genes (13): RIMS3 RLF CROCC FOXO6 ZNF684 PPIE TRIT1 PPT1 ZMPSTE24 EPHX1 BTG2 SHC1 FBXO31
